Source: Rummagene, which extracts columns of genes from supplementary tables. Genes are given as human symbols even where the study used another organism, and not in the table's order.

Genes (10): SEPHS1, B4GALT2, B3GAT3, GNPDA1, HMGCS2, GAPDH, HEXB, GOT2, CYB5R3, PLOD2
Column: Data_Sheet_1.docx-0-Genes
Caption: qPCR (Vazyme, Nanjing, China). To measure the abundance of mRNA, the cDNA template, primers (**Supplementary Table 1**)  Click here for additional data file

Genes (140): CPS1, GFPT1, AMDHD2, ALDH1B1, GNPDA1, SRM, GSTZ1, FARS2, PGM1, ALDH6A1, MTR, RARS2, ADH1A, EHHADH, ECHS1, SEPHS2, DNMT1, HMGCL, HMGCS2, OGDHL, HARS2, ALDH18A1, NPL, PRODH2, ADH6, CYP1B1, DBH, BBOX1, IVD, GATM, PLOD1, ACAT1, SGSH, GMDS, DOT1L, GPI, ACADM, PDHA1, CYP1A2, GLUD1, SETD1A, LCMT1, GNE, DARS2, P4HA2, SEPHS1, B4GAT1, HS3ST3B1, HMGCS1, AGXT, ARG2, NSD1, B3GAT3, GLB1, FARSA, GGT5, AHCY, ASH1L, GFUS, APIP, IDUA, BCAT2, IARS2, GMPPB, SMS, BHMT, ACAA2, GALK1, ACAA1, ODC1, PYCR1, ASS1, ENOPH1, ACADS, CYB5R3, GOT1, UGDH, AOX1, HYAL3, MAT2A, EXT1, ALDH4A1, DPYS, HEXA, SUV39H1, ARG1, DNMT3A, CHPF, GNMT, PRDX6, ABAT, OXCT1, CHPF2, FTCD, MAT1A, ALDH2, BCKDHB, UGP2, NANS, GLS, PLOD3, CYB5R1, KMO, CKB, SHMT1, GALE, PSPH, SUV39H2, PAPSS1, PHGDH, ADH1B, PLOD2, GLS2, B4GALT2, ACADSB, HYAL2, GCDH, B4GALT3, HEXB, HS6ST1, PSAT1, GMPPA, HAAO, EHMT2, TAT, NDST1, MIF, TDO2, SARDH, UXS1, B4GALT7, ALAS1, OGDH, GNS, XYLT2, TARS2, OTC, GOT2, SETDB1, CAT
Column: Data_Sheet_1.docx-3-Gene_name
Caption: qPCR (Vazyme, Nanjing, China). To measure the abundance of mRNA, the cDNA template, primers (**Supplementary Table 1**)  Click here for additional data file

Genes (41): OTC, GOT2, DNMT3A, ENOPH1, GNPDA1, ABAT, CHPF2, HMGCS2, NPL, PAPSS1, UXS1, EHMT2, SEPHS1, DPYS, SRM, SUV39H2, PLOD2, PYCR1, NSD1, B3GAT3, B4GALT3, HARS2, GLS, DARS2, B4GALT2, ACAT1, UGDH, IVD, ALDH2, HEXB, GMPPA, PSPH, GATM, PLOD1, DOT1L, ADH6, DNMT1, ALAS1, ADH1A, CYB5R3, SMS
Column: Data_Sheet_1.docx-4-Gene_name
Caption: qPCR (Vazyme, Nanjing, China). To measure the abundance of mRNA, the cDNA template, primers (**Supplementary Table 1**)  Click here for additional data file

Genes (9): PLOD2, HMGCS2, GOT2, SEPHS1, GNPDA1, HEXB, B3GAT3, B4GALT2, CYB5R3
Column: fcell-09-731790.nxml--Gene_symbol
Caption: GOT2, HEXB, HMGCS2, PLOD2, and SEPHS1. Detailed information on nine genes is listed in **Table 2**  Detail information of nine genes in the risk signatureB3GAT3B4GALT2CYB5R3GNPDA1GOT2HEXBHMGCS2PLOD2SEPHS1

Paper: PMC8452960
